Paper: PMC4246537
Source: Rummagene, which extracts columns of genes from supplementary tables. Genes are given as human symbols even where the study used another organism, and not in the table's order.

Column: 12944_2014_Article_1156.nxml--Unnamed_4
Caption: Statistically significant results of the correlation analysis are presented in Table **3**  Results of analysis of correlation between concentration of selected proteins and biochemical parametersABCA1ABCG1MMP-2MMP-9TIMP-1TIMP-2
Genes (5): ABCG1 TIMP1 MMP2 ABCA1 MMP9
